Source: Rummagene, which extracts columns of genes from supplementary tables. Genes are given as human symbols even where the study used another organism, and not in the table's order.

Genes (41): ACP6, APLP2, ARF3, ARID3A, CFP, CST3, CTSD, CYBB, CYFIP2, DAPK1, DESI1, ESYT1, FCER1G, FCGRT, FKBP1A, FUCA2, FURIN, HMOX1, IFI30, IGSF6, LRP1, LTBR, NUP214, PECAM1, PGD, PHF19, PYCARD, RAB5C, RGS19, RXRA, SH3TC1, SIGLEC9, SKAP1, SYK, TBXAS1, TTYH3, TYROBP, UBTD1, ZNF385A, ZNF792, ZNF827
Column: medscimonit-26-e923514.nxml--Gene_name
Caption: (IGF1R, GSK3B, FOXO1, PRKAR2B, HIF1A, and PIK3R1) were the core nodes of the network (**Table 2**)  Top 10 in network MiRNA-gene ranked by MCC methodhsa-miR-548am-3phsa-miR-513c-3phsa-miR-182-5phsa-miR-548d-5pIGF1RGSK3BFOXO1PRKAR2BHIF1APIK3R1

Genes (6): FOXO1, GSK3B, HIF1A, IGF1R, PIK3R1, PRKAR2B
Column: medscimonit-26-e923514.nxml--Name

Paper: PMC7491244
